Paper: PMC7254647
Source: Rummagene, which extracts columns of genes from supplementary tables. Genes are given as human symbols even where the study used another organism, and not in the table's order.

Column: 13195_2020_628_MOESM1_ESM.xlsx-Supplementary_table_1-Unnamed_1; 13195_2020_628_MOESM1_ESM.xlsx-Supplementary_table_2-Unnamed_1
Caption: the University of Pennsylvania Medical Center on dry ice until further analysis. In total, 3**1**  Additional file 1. Supplementary tables
Genes (213): TGFB1, PRDX3, F2, SHBG, KNG1, CAT, PCSK1, NRXN1, THBD, PGF, CADM3, GFAP, CHGB, SCG3, SOD1, CA1, S100B, KITLG, SNCA, FGF4, IL3, B2M, ALDOA, OGN, LPA, CCL5, ANGPT2, PRDX1, SERPINI1, APOC3, FMOD, OLR1, PKM, GRM4, SIAE, EXTL2, L1CAM, VWF, CD14, NPTX2, APOH, CNDP1, APP, AGRP, ADIPOQ, TIMP1, MMP2, APOB, NCAM2, A1BG, MIF, KLK11, VCAM1, CCL2, CTBS, CALCA, CFH, BTD, NEGR1, HBA1, F3, NECTIN1, NRGN, AHSG, NELL2, FTL, VGF, NRXN3, FGA, BACE1, ENPP2, MAPT, IL18BP, RETN, SPON1, ADGRL1, CNTNAP2, PDYN, CSF1, CTSL, C3, PRDX6, FASLG, HBEGF, PTGDS, VEGFA, NCAN, NRXN2, SERPINA4, NPTX1, UBB, CFB, APOE, CCL1, CDH13, PPY, AXL, NPPB, CHGA, KLK10, CD59, ACP3, SOD3, CRP, CST3, TNFSF10, AFM, SERPINA1, DAG1, CXCL9, FABP3, SLITRK1, IGFBP2, COCH, KLK6, CTSD, LAMB2, MOG, ENO2, BASP1, MELTF, SERPINA7, C1QB, PCMT1, GOT1, LCN2, C4A, SPARCL1, SCG2, NCSTN, VASN, PTPRN, ACE, SERPINA3, PLXDC1, APOA1, TNFRSF1B, C6, NEFL, MMP3, CLSTN1, PAPPA, SORT1, SORCS1, NCAM1, ITIH5, C5, HBB, TTR, CCK, PGLYRP2, A2M, IL16, CP, APOD, CXCL8, CLU, SEZ6L, NBL1, ICAM1, TNFRSF21, NGF, GOLM1, ITIH1, GC, IL6R, PLG, SERPINE1, LTBP2, IL25, CLSTN3, FAM3C, PRL, LEP, HGF, CNTN1, LRG1, TFF3, FBLN1, CACNA2D1, CCL16, C8B, GOT2, SPP1, CNTN2, CHI3L1, CCL8, EFEMP1, NPTXR, NEO1, FSHB, LRRC4B, CCL4, VSNL1, APCS, B4GAT1, IGSF8, PAPLN, MB, SERPINF1, CUTA, APLP2, PRDX2, TGFA, MCAM, CXCL10, NRCAM, EDN1, AMBP, C2, HPX, CD40, PAM
